Paper: PMC13813589
Gene lists read by software from the paper's tables and supplementary files (Rummagene). Names were converted to human gene symbols, whatever the organism studied; row order is not kept.

Column: 10194_2026_2502_MOESM2_ESM.xlsx-Supplementary_Table_3-Unnamed_6
Genes (2282): AAK1, AATF, ABCB1, ABCC1, ABCE1, ABHD17A, ABHD2, ABI1, ABI3, ABLIM1, ABRACL, ACAA2, ACAP2, ACBD5, ACP1, ACSL3, ACSL4, ACTB, ACTG1, ACTN4, ACTR2, ACTR3, ACYP2, ADAM10, ADAM17, ADD1, ADD3, ADGRE5, ADGRG1, ADGRG5, ADH5, ADIPOR2, ADK, ADRB2, ADSS2, AFF1, AGO2, AGO3, AGPAT4, AGPS, AGTPBP1, AGTRAP, AHCTF1, AHI1, AHNAK, AIMP1, AKAP13, AKAP9, AKIRIN2, AKNA, AKT3, ALKBH7, ALMS1, ALOX5AP, AMZ2, ANAPC11, ANAPC5, ANK3, ANKIB1, ANKRD10, ANKRD12, ANKRD17, ANKRD28, ANKRD36B, ANKRD44, ANO6, ANP32A, ANP32B, ANTXR2, ANXA11, ANXA2, ANXA6, AOAH, AP1G1, AP2B1, AP2M1, AP2S1, AP3B1, AP3M2, AP3S1, APBB1IP, APC, APEX1, APLP2, APMAP, APOBEC3C, APOBEC3G, APOL6, APOO, APPL1, APPL2, APRT, ARAP2, ARB2A, ARF1, ARF4, ARF5, ARF6, ARFGAP3, ARFGEF1, ARHGAP10, ARHGAP12, ARHGAP15, ARHGAP25, ARHGAP26, ARHGAP30, ARHGAP5, ARHGAP9, ARHGDIA, ARHGDIB, ARHGEF18, ARHGEF3, ARID1A, ARID1B, ARID4B, ARID5B, ARIH2, ARL15, ARL4C, ARL5A, ARL6IP1, ARL6IP5, ARLN, ARPC1B, ARPC2, ARPC3, ARPC5, ARPC5L, ARRB2, ARRDC3, ASAP1, ASCC3, ASXL1, ATAD2B, ATE1, ATF2, ATF7IP2, ATG12, ATG5, ATG7, ATM, ATP10A, ATP11B, ATP1A1, ATP1B3, ATP2B1, ATP2B4, ATP2C1, ATP5F1B, ATP5F1D, ATP5F1E, ATP5IF1, ATP5MC2, ATP5MC3, ATP5ME, ATP5MF, ATP5MG, ATP5MJ, ATP5MK, ATP5PB, ATP5PD, ATP5PF, ATP6AP2, ATP6V0E1, ATP6V1F, ATP6V1G1, ATP8A1, ATP8B4, ATR, ATRX, ATXN1, ATXN10, ATXN2, ATXN7, ATXN7L1, AUH, AUTS2, B2M, B4GALT1, BABAM2, BACH1, BACH2, BANF1, BAX, BAZ1B, BAZ2B, BBLN, BBS9, BCAP31, BCAS3, BCL11B, BCL2, BCL7C, BCLAF1, BDP1, BHLHE40, BICDL1, BIN2, BIRC2, BIRC3, BIRC6, BLTP1, BLTP3B, BMAL1, BNC2, BNIP2, BNIP3L, BOD1L1, BORCS5, BPTF, BRAF, BRD10, BRD2, BRD7, BRK1, BROX, BSG, BST2, BTAF1, BTBD1, BTBD9, BTF3, BTG1, BTG2, BTG3, BTN3A1, BTN3A2, BUB3, BUD31, BZW1, C11orf58, C12orf57, C12orf75, C1D, C1QBP, C1orf162, C1orf21, C21orf91, C6orf62, CA5B, CACUL1, CACYBP, CALM1, CALM3, CALR, CAMK2D, CAMK4, CANX, CAP1, CAPN2, CAPN7, CAPNS1, CAPZA1, CAPZA2, CAPZB, CARD11, CARD16, CASD1, CASK, CASP4, CASP8, CASP8AP2, CBFB, CBLB, CBX5, CCDC12, CCDC186, CCDC66, CCDC69, CCDC7, CCDC82, CCDC85B, CCDC88C, CCDC92, CCDC93, CCL4, CCL5, CCM2, CCND2, CCND3, CCNG1, CCNH, CCNI, CCNL1, CCNY, CCR7, CCSER2, CCT6A, CCT8, CD160, CD164, CD2, CD226, CD247, CD27, CD28, CD2AP, CD300A, CD38, CD3D, CD3E, CD3G, CD4, CD44, CD47, CD48, CD5, CD52, CD53, CD55, CD58, CD6, CD63, CD69, CD7, CD74, CD81, CD8A, CD8B, CD96, CDC14A, CDC27, CDC37, CDC40, CDC42, CDC42EP3, CDC42SE1, CDC42SE2, CDC50A, CDC73, CDK11B, CDK13, CDK17, CDK19, CDK2AP2, CDK6, CDKN1B, CDKN2D, CDR2, CDV3, CDYL, CEBPD, CELF2, CEMIP2, CENPK, CEP192, CEP350, CEP57, CEP78, CEP85L, CEP95, CERS6, CERT1, CFAP210, CFL1, CFLAR, CGGBP1, CHCHD10, CHCHD2, CHCHD3, CHD1, CHD2, CHD3, CHD4, CHD7, CHD9, CHFR, CHIC2, CHMP4B, CHN2, CHST11, CHST12, CHURC1, CIAO2B, CIRBP, CISD3, CITED2, CLASP1, CLASP2, CLDND1, CLEC2B, CLEC2D, CLIC1, CLIC3, CLIP4, CLNS1A, CLSTN1, CLTA, CLTC, CMC1, CMIP, CMPK1, CMSS1, CMTM6, CMTM7, CNBP, CNN2, CNOT2, CNOT4, CNOT6L, CNST, COMMD1, COMMD6, COP1, COPA, COPE, COPS8, COPS9, COQ10B, CORO1A, COTL1, COX17, COX4I1, COX5A, COX5B, COX6A1, COX6B1, COX7B, COX7C, COX8A, CPD, CPNE1, CPNE3, CPQ, CPT1A, CRACR2A, CRADD, CREBBP, CRIP1, CRLF3, CRTC3, CRY1, CRYBG1, CSDE1, CSGALNACT1, CSGALNACT2, CSK, CSNK1G3, CSNK2A1, CSNK2B, CST7, CTBP1, CTBP2, CTCF, CTDSP1, CTNNB1, CTPS1, CTR9, CTSC, CTSS, CTSW, CUL2, CUL4A, CUX1, CX3CR1, CXCR4, CXXC5, CYB5B, CYB5R4, CYBA, CYCS, CYFIP2, CYLD, CYRIB, CYTIP, DAD1, DAP3, DARS1, DAZAP2, DBF4, DBI, DCAF5, DCAF7, DCTN3, DCTN4, DDHD1, DDOST, DDX18, DDX21, DDX24, DDX39A, DDX39B, DDX3X, DDX3Y, DDX46, DDX5, DDX50, DDX6, DDX60L, DECR1, DEK, DENND1A, DENND1B, DENND2D, DENND4A, DENND4C, DENND6A, DENR, DERL1, DGKA, DGKD, DGKZ, DGUOK, DHRS7, DIAPH1, DIAPH2, DIP2A, DIP2B, DIPK1A, DLG1, DMTF1, DMXL1, DNAJA1, DNAJB1, DNAJB11, DNAJB14, DNAJB6, DNAJC1, DNAJC10, DNAJC15, DNAJC3, DNAJC8, DNM1L, DNM2, DNMT1, DNTTIP2, DOCK10, DOCK11, DOCK2, DOCK8, DOCK9, DOK2, DPP8, DPYD, DR1, DRAP1, DSTN, DTHD1, DTX3L, DUSP1, DUSP16, DUSP2, DYM, DYNC1H1, DYNLL1, DYNLRB1, DYRK1A, ECD, ECPAS, EDEM3, EDF1, EEF1A1, EEF1B2, EEF1D, EEF1G, EEF2, EEIG1, EEIG2, EFCAB14, EFHD2, EFR3A, EHBP1, EHMT1, EID1, EIF1, EIF1B, EIF2A, EIF2AK1, EIF2AK2, EIF2S2, EIF2S3, EIF3E, EIF3F, EIF3G, EIF3H, EIF3K, EIF3L, EIF3M, EIF4A2, EIF4B, EIF4EBP2, EIF4G2, EIF4G3, ELF1, ELF2, ELK3, ELL2, ELMO1, ELOB, ELOVL5, ELP2, ELP4, EMB, EMC4, EML4, EMP3, ENO1, ENPP4, ENSA, ENTPD4, EPB41, EPB41L4A, EPG5, EPS15, EPSTI1, ERBIN, ERC1, ERCC6L2, ERH, ERLEC1, ERN1, ERO1A, ERP29, ERP44, ESYT2, ETF1, ETFA, ETNK1, ETS1, ETV3, ETV6, EVI2A, EVI2B, EVL, EXOC4, EXOC6, EZR, F2R, FAAH2, FAF1, FAM107B, FAM111A, FAM117A, FAM117B, FAM120A, FAM120B, FAM13B, FAM162A, FAM169A, FAM204A, FAM53B, FAM91A1, FAR1, FAU, FBL, FBXL17, FBXL3, FBXL5, FBXO11, FBXO33, FBXO7, FBXW11, FBXW2, FBXW7, FCER1G, FCGR3A, FCHSD2, FCMR, FCRL6, FGFBP2, FGL2, FGR, FHIP2A, FIP1L1, FIS1, FKBP11, FKBP5, FKBP8, FLI1, FLNA, FLT3LG, FMN1, FMNL1, FNBP1, FNBP4, FNDC3B, FOS, FOXN2, FOXN3, FOXO1, FOXP1, FOXP3, FRY, FRYL, FTH1, FTL, FUT8, FXYD5, FYB1, FYN, FYTTD1, G3BP2, GAB3, GABARAP, GABARAPL1, GADD45B, GALC, GALNT1, GALNT10, GALNT11, GALNT3, GAPDH, GAS7, GATA3, GATAD2A, GBF1, GBP4, GBP5, GCC2, GGA2, GHITM, GIMAP1, GIMAP4, GIMAP7, GIT2, GK5, GLCCI1, GLG1, GLIPR1, GLIPR2, GLRX, GLS, GLUD1, GMCL1, GMDS, GMFG, GNA13, GNAI2, GNAI3, GNAQ, GNAS, GNB2, GNG2, GNG5, GNLY, GNPTAB, GOLGA4, GOLGA7, GOLGA8A, GOLGA8B, GOLM2, GOLPH3, GON4L, GPATCH8, GPBP1, GPHN, GPR141, GPR183, GPR65, GPRIN3, GPS2, GPSM3, GPX4, GRAP2, GSAP, GSE1, GSK3B, GSPT1, GSTK1, GSTP1, GTF2E2, GTF2I, GTF3C1, GUK1, GYPC, GZMA, GZMB, GZMH, GZMM, H1-10, H1-2, H1-3, H1-4, H2AC17, H2AC20, H2AZ1, H3-3A, H3-3B, H4C3, HABP4, HACD4, HBS1L, HCLS1, HCST, HDAC1, HDDC2, HEATR5B, HEBP2, HECA, HECTD1, HECTD4, HELB, HELZ, HERPUD1, HERPUD2, HEXA, HIF1A, HINT1, HIPK1, HIPK2, HIPK3, HIVEP1, HIVEP2, HIVEP3, HLA-A, HLA-B, HLA-C, HLA-DPA1, HLA-DPB1, HLA-DRB1, HLA-E, HLA-F, HMGB1, HMGCS1, HMGN3, HMGN4, HMOX2, HNRNPA1, HNRNPA2B1, HNRNPA3, HNRNPAB, HNRNPC, HNRNPF, HNRNPH3, HNRNPK, HNRNPR, HNRNPUL2, HOOK3, HOPX, HP1BP3, HSP90AA1, HSP90AB1, HSP90B1, HSPA5, HSPB1, HSPD1, HSPH1, HTATSF1, HTT, HYCC2, ICAM3, ICOS, ID2, IDH2, IDI1, IDS, IER2, IER3IP1, IER5, IFI16, IFITM1, IFITM2, IFITM3, IFNAR1, IFNGR1, IFRD1, IGBP1, IGF2R, IGFBP7, IKZF1, IKZF2, IKZF3, IL10RA, IL16, IL18R1, IL18RAP, IL2RB, IL2RG, IL32, IL6ST, IL7R, ILKAP, ILRUN, IMMP2L, INPP4A, INPP4B, INPP5D, INVS, IPCEF1, IQGAP1, IQGAP2, IRAG2, IRAK4, IRF1, IRF2, IRF2BP2, IRF9, ISCU, ITCH, ITFG1, ITGA4, ITGA6, ITGAL, ITGAM, ITGAX, ITGB2, ITK, ITM2A, ITM2B, ITPKB, ITPR2, ITSN2, IVNS1ABP, JAK1, JAK2, JAKMIP2, JARID2, JAZF1, JMJD1C, JMY, JOSD1, JTB, JUN, JUND, KANSL1, KAT2B, KAT6B, KBTBD2, KCNA3, KCNAB2, KCNQ5, KDM2A, KDM3A, KDM4C, KDM5A, KDM6A, KHDRBS1, KIAA0232, KIDINS220, KIF13B, KIF21A, KIF2A, KIF5B, KIFAP3, KLF12, KLF13, KLF2, KLF3, KLF6, KLF9, KLHDC2, KLHL2, KLHL5, KLRB1, KLRC2, KLRC4, KLRD1, KLRF1, KLRG1, KLRK1, KMT2C, KMT2E, KMT5B, KPNA3, KPNA4, KPNA5, KPNB1, KRAS, KRTCAP2, KTN1, LAIR2, LAMP1, LAMTOR1, LAMTOR4, LAMTOR5, LARP7, LASP1, LBH, LBR, LCLAT1, LCOR, LCORL, LCP1, LCP2, LDHA, LDHB, LDLRAD4, LDLRAP1, LEF1, LEPROTL1, LGALS1, LGALS8, LIMD2, LIME1, LIMS1, LINGO2, LINS1, LITAF, LLGL2, LMAN2, LNPEP, LPCAT1, LPGAT1, LPIN2, LPP, LRBA, LRCH3, LRRC8B, LRRC8C, LRRFIP1, LRRFIP2, LSM14A, LSP1, LTB, LY6E, LY9, LYAR, LYN, LYPLA1, LYST, M6PR, MACF1, MACO1, MACROH2A1, MAGOH, MAL, MALT1, MAML2, MAN1A1, MAN1A2, MAN2A1, MAN2B1, MANBA, MAP1LC3B, MAP2K2, MAP2K4, MAP3K1, MAP3K4, MAP3K5, MAP3K8, MAP4, MAP4K4, MAP4K5, MAPK1, MAPK14, MAPKAP1, MAPKAPK2, MAPRE1, MAPRE2, MARCHF6, MARF1, MARK3, MAT2B, MATK, MATR3, MAX, MBD4, MBD5, MBNL1, MBNL2, MBNL3, MBP, MCM9, MCTP2, MCUB, MDFIC, MDH2, MDM2, ME2, MEAF6, MED13L, MED30, MEGF9, METRNL, MFSD6, MGAT4A, MGAT5, MGMT, MIA2, MICOS10, MICU2, MIEN1, MIER1, MINDY3, MIS18BP1, MKLN1, MLLT3, MLLT6, MMP24OS, MNAT1, MOB1A, MON2, MPHOSPH8, MPP7, MPZL3, MRPL10, MRPL20, MRPS21, MRPS34, MRPS6, MSH3, MSI2, MSL3, MSN, MT-ATP6, MT-ATP8, MT-CO1, MT-CO2, MT-CO3, MT-CYB, MT-ND1, MT-ND2, MT-ND4, MT-ND4L, MT-ND5, MT2A, MTPN, MTR, MTSS1, MXD4, MXI1, MXRA7, MYADM, MYBL1, MYC, MYCBP2, MYDGF, MYL12A, MYL12B, MYL6, MYO1F, MYO1G, MYO5A, MYO9A, MYO9B, MYOM2, MZT2A, MZT2B, N4BP1, N4BP2, N4BP2L2, NAA38, NAA50, NACA, NAMPT, NAP1L1, NAP1L4, NAPA, NASP, NBDY, NBN, NBPF26, NCALD, NCAM1, NCK1, NCK2, NCKAP1L, NCOA1, NCOA2, NCOA3, NCOA4, NCOA6, NCOR1, NCR1, NCR3, NDFIP1, NDUFA1, NDUFA12, NDUFA13, NDUFA2, NDUFA3, NDUFA6, NDUFB10, NDUFB2, NDUFB7, NDUFB9, NDUFC1, NDUFS5, NDUFS6, NDUFV2, NECAP2, NEDD8, NEDD9, NEK1, NEK7, NELL2, NF1, NFAT5, NFATC2, NFATC3, NFKB1, NFKBIA, NFKBIB, NFKBIZ, NGLY1, NHERF1, NIBAN1, NIN, NIPBL, NKG7, NKTR, NLRC3, NLRC5, NNT, NOL7, NOP10, NOP53, NOP58, NOSIP, NPAT, NPC1, NPEPPS, NPM1, NPTN, NR1D2, NR2C2, NR3C2, NR4A2, NRBP1, NRDC, NSA2, NSD1, NSD3, NSF, NSMCE2, NT5C2, NT5DC1, NUB1, NUCB2, NUCLEOLIN, NUP153, NUP50, OAZ1, OCIAD2, ODF2L, OLA1, OOEP, OPA1, OPTN, ORAI1, OS9, OSBPL3, OSBPL5, OSBPL9, OSTF1, OSTM1, OTUB1, OTUD4, OTULIN, OXA1L, OXNAD1, OXSR1, P2RY10, P4HB, PA2G4, PABPC1, PABPC4, PABPN1, PACS1, PAFAH1B1, PAG1, PAM, PAPOLA, PARK7, PARN, PARP1, PARP14, PARP15, PARP4, PARP8, PATJ, PATL2, PAXX, PBRM1, PBX3, PBXIP1, PCBP1, PCBP2, PCCA, PCED1B, PCM1, PCMTD1, PCMTD2, PCNA, PCNX1, PCNX2, PCNX4, PDAP1, PDCD10, PDCD4, PDCD6, PDCD6IP, PDE3B, PDE4B, PDE4D, PDE7A, PDE8A, PDGFD, PDIA3, PDIA6, PDK1, PDS5B, PDSS2, PDZD8, PEAK1, PEBP1, PELI1, PELI2, PFDN5, PFN1, PGAM1, PGGT1B, PHACTR2, PHACTR4, PHB2, PHC3, PHF10, PHF20, PHF21A, PHF3, PHTF2, PI4KA, PIAS1, PICALM, PIK3AP1, PIK3C2A, PIK3CA, PIK3CD, PIK3CG, PIK3IP1, PIK3R1, PIK3R5, PIP4K2A, PITPNC1, PJA2, PKM, PLAAT3, PLAAT4, PLAC8, PLCB1, PLCG2, PLCL1, PLCL2, PLEK, PLEKHA1, PLEKHA2, PLEKHA7, PLP2, PMAIP1, PNRC1, POLD4, POLR1D, POLR2B, POLR2G, POLR2L, POLR3GL, POM121, POMP, PPA1, PPIA, PPIB, PPIG, PPIL4, PPIP5K2, PPM1A, PPM1G, PPM1L, PPP1CA, PPP1CB, PPP1R10, PPP1R12A, PPP1R15A, PPP1R16B, PPP1R18, PPP1R2, PPP1R7, PPP2CA, PPP2R1A, PPP2R2A, PPP2R2B, PPP2R3C, PPP2R5A, PPP2R5C, PPP2R5E, PPP3CA, PPP3CB, PPP3CC, PPP3R1, PPP4C, PPP4R3A, PPWD1, PRDM1, PRDX2, PRDX5, PRELID1, PREPL, PREX1, PRF1, PRIM2, PRKACB, PRKAR1A, PRKAR2A, PRKCA, PRKCB, PRKCH, PRKCQ, PRKD3, PRKX, PRMT2, PRNP, PRORP, PRP4K, PRPF38B, PRR13, PRR5L, PRRC2C, PRSS23, PSAP, PSIP1, PSMA1, PSMA4, PSMA5, PSMA6, PSMA7, PSMB1, PSMB10, PSMB2, PSMB3, PSMB6, PSMB8, PSMB9, PSMC5, PSMC6, PSMD14, PSMD4, PSMD8, PSME1, PSME2, PSME4, PSPC1, PTBP3, PTGDR, PTGER2, PTGER4, PTGES3, PTK2B, PTP4A2, PTPN12, PTPN18, PTPN2, PTPN22, PTPN4, PTPRA, PTPRC, PTPRCAP, PTPRE, PTPRJ, PTS, PXN, PYHIN1, QKI, QTMAN, R3HDM1, R3HDM4, RAB10, RAB11FIP1, RAB18, RAB1A, RAB1B, RAB22A, RAB27A, RAB27B, RAB29, RAB2A, RAB3GAP1, RAB5C, RAB5IF, RAB6A, RAB7A, RAB8A, RAB8B, RABAC1, RABEP1, RABGAP1L, RABGEF1, RABL6, RAC1, RAC2, RACK1, RAD21, RAD23B, RALA, RALBP1, RALGAPA1, RALGAPB, RALY, RANBP2, RAP1B, RAP1GAP2, RAP1GDS1, RAP2A, RAPGEF1, RAPGEF2, RASA1, RASA2, RASA3, RASAL3, RASGRF2, RASGRP1, RASGRP2, RASSF1, RASSF3, RASSF5, RB1, RBBP4, RBBP7, RBM26, RBM33, RBM39, RBM6, RBM8A, RBMS1, RBMX, RBPJ, RBX1, RC3H1, RCN2, RCOR3, RECQL, REEP5, REL, RELCH, RELL1, RETREG1, REV1, RFTN1, RFX3, RGCC, RGS10, RGS19, RHOC, RHOG, RHOH, RHOQ, RICTOR, RIF1, RIN3, RIOK3, RIPK1, RIPOR2, RLF, RMND5A, RNASEK, RNASET2, RNF111, RNF115, RNF125, RNF126, RNF13, RNF145, RNF149, RNF166, RNF167, RNF168, RNF169, RNF19A, RNF213, RNF216, RNGTT, RNPS1, RO60, ROCK1, ROCK2, ROMO1, RORA, RPAP2, RPL10, RPL10A, RPL11, RPL12, RPL13, RPL13A, RPL14, RPL15, RPL17, RPL18, RPL18A, RPL19, RPL21, RPL22, RPL22L1, RPL23, RPL23A, RPL24, RPL26, RPL27, RPL27A, RPL28, RPL29, RPL3, RPL30, RPL31, RPL32, RPL34, RPL35, RPL35A, RPL36, RPL36A, RPL37, RPL37A, RPL38, RPL39, RPL4, RPL41, RPL5, RPL6, RPL7, RPL7A, RPL8, RPL9, RPLP0, RPLP1, RPLP2, RPN1, RPN2, RPS10-NUDT3, RPS11, RPS12, RPS13, RPS14, RPS15, RPS15A, RPS16, RPS17, RPS18, RPS19, RPS19BP1, RPS2, RPS20, RPS21, RPS23, RPS24, RPS25, RPS26, RPS27, RPS27A, RPS28, RPS29, RPS3, RPS3A, RPS4X, RPS5, RPS6, RPS6KA5, RPS6KB1, RPS6KC1, RPS7, RPS8, RPS9, RPSA, RPTOR, RRAS2, RRBP1, RSBN1, RSBN1L, RSL1D1, RSL24D1, RSRC2, RSRP1, RSU1, RTF1, RTF2, RTN3, RTN4, RTRAF, RUNX1, RUNX3, S100A10, S100A11, S100A4, S100A6, S1PR1, S1PR5, SACM1L, SAMD3, SAMD9, SAMD9L, SAMHD1, SAMSN1, SAR1A, SARAF, SASH3, SATB1, SBDS, SBF2, SBNO1, SCAF11, SCAF4, SCAND1, SCAPER, SCFD1, SCLT1, SCML4, SCP2, SCYL2, SDCBP, SDF4, SEC11A, SEC11C, SEC14L1, SEC24B, SEC31A, SEC61B, SEC61G, SEC62, SEC63, SECISBP2, SECISBP2L, SEL1L, SELENOF, SELENOK, SELENOT, SELENOW, SELL, SELPLG, SEMA4D, SENP5, SEPTIN1, SEPTIN2, SEPTIN6, SEPTIN7, SERBP1, SERF2, SERINC3, SERINC5, SERP1, SERPINB1, SERPINB9, SESN3, SET, SETBP1, SETD2, SETD3, SETX, SF1, SF3B2, SFI1, SFMBT1, SFMBT2, SFPQ, SFXN1, SGMS1, SGTB, SH2D1A, SH2D1B, SH2D2A, SH3BGRL, SH3BGRL3, SH3BP5, SH3GLB1, SH3KBP1, SH3YL1, SHISA5, SHOC2, SIDT1, SIGIRR, SIK3, SINHCAF, SIPA1L1, SIRAL2, SIRT2, SKAP1, SKAP2, SKIL, SLA, SLAIN2, SLAMF6, SLAMF7, SLC12A6, SLC15A4, SLC16A7, SLC20A1, SLC25A5, SLC2A3, SLC30A7, SLC38A1, SLC44A2, SLC4A7, SLC9A9, SLCO3A1, SLCO4C1, SLFN12L, SLFN13, SLFN5, SLK, SLMAP, SLTM, SMAD2, SMAD4, SMAP1, SMAP2, SMARCA2, SMARCC1, SMARCC2, SMARCE1, SMC1A, SMC4, SMC5, SMCHD1, SMDT1, SMG1, SMG6, SMIM10L1, SMURF2, SMYD3, SNAP29, SNRK, SNRPA1, SNRPB, SNRPC, SNRPD2, SNRPD3, SNTB1, SNX14, SNX3, SNX5, SNX6, SNX9, SOD1, SOD2, SORL1, SOS1, SOS2, SP100, SP110, SP140, SP140L, SP3, SPAG9, SPATA13, SPCS2, SPCS3, SPECC1L, SPEN, SPG11, SPIDR, SPN, SPOCK2, SPON2, SPPL2A, SPSB3, SPTBN1, SPTLC2, SPTY2D1, SQSTM1, SREK1IP1, SRGN, SRI, SRP14, SRP19, SRP9, SRPK2, SRRM2, SRRT, SRSF2, SRSF7, SRSF9, SS18, SSBP2, SSBP3, SSBP4, SSH2, SSNA1, SSR1, SSR4, ST13, ST3GAL1, ST6GAL1, ST8SIA4, ST8SIA6, STAG1, STAG2, STAM, STARD3NL, STARD7, STAT1, STAT4, STAT5B, STAU2, STIM1, STIM2, STK10, STK17A, STK17B, STK24, STK26, STK38, STK39, STMP1, STOM, STRN, STT3B, STUB1, STX16, STX7, STX8, STXBP5, SUB1, SUCO, SUMF1, SUMO1, SUMO2, SUN2, SUPT16H, SUPT3H, SUPT4H1, SURF4, SUSD1, SVIP, SYAP1, SYK, SYNE1, SYNE2, SYNGR1, SYT11, SYTL1, SYTL2, SYTL3, SZRD1, TAB2, TACC1, TAF1, TAF10, TAF15, TAF1D, TAF7, TAGAP, TANC2, TANK, TAOK1, TAOK3, TAP1, TAPBP, TAPT1, TARS3, TASOR, TAX1BP1, TBC1D1, TBC1D10C, TBC1D15, TBC1D22A, TBC1D31, TBC1D4, TBC1D5, TBCB, TBCK, TBK1, TBL1X, TBL1XR1, TBX21, TC2N, TCF12, TCF25, TCF7, TCP11L2, TENT2, TENT4B, TENT5C, TERF1, TERF2IP, TES, TESPA1, TET2, TFDP2, TFG, TGFB1, TGFBR1, TGFBR2, TGFBR3, TGOLN2, THAP12, THEM4, THEMIS, THOC1, THRAP3, TIGIT, TIPARP, TLE4, TLE5, TLK1, TLK2, TLN1, TM9SF2, TM9SF3, TMBIM4, TMBIM6, TMC8, TMCO1, TMED10, TMED2, TMED5, TMED9, TMEM106B, TMEM123, TMEM131, TMEM131L, TMEM135, TMEM14B, TMEM160, TMEM165, TMEM179B, TMEM181, TMEM230, TMEM243, TMEM245, TMEM248, TMEM258, TMEM41B, TMEM50A, TMEM59, TMEM65, TMEM71, TMEM87A, TMEM9B, TMF1, TMOD3, TMPO, TMSB4X, TMX1, TMX3, TMX4, TNFAIP3, TNFAIP8, TNFRSF1B, TNFRSF25, TNFSF8, TNIK, TNKS, TNPO1, TNPO3, TNRC6A, TOB1, TOMM20, TOMM5, TOMM7, TOP1, TOP2B, TOPBP1, TOX, TPD52, TPI1, TPK1, TPM3, TPM4, TPP2, TPR, TPST2, TPT1, TRA2A, TRABD2A, TRAF3, TRAF3IP3, TRAM1, TRANK1, TRAPPC1, TRAPPC10, TRAPPC8, TRAPPC9, TRAT1, TRERF1, TRIM22, TRIM33, TRIM38, TRIM44, TRIO, TRIP11, TRIP12, TRIR, TRMT112, TRPC4AP, TSC22D2, TSC22D3, TSC22D4, TSEN15, TSEN54, TSG101, TSHZ2, TSPAN14, TSPYL2, TTC17, TTC3, TTC38, TTC39C, TTN, TUBA1B, TUBB, TUT4, TUT7, TWF1, TXK, TXNIP, TXNL4A, TYROBP, U2AF1, UAP1, UBA52, UBA6, UBAC2, UBALD2, UBAP1, UBB, UBC, UBE2A, UBE2B, UBE2D2, UBE2E3, UBE2F, UBE2H, UBE2I, UBE2J1, UBE2L3, UBE2L6, UBE2Q1, UBE2Q2, UBE2V1, UBL5, UBLCP1, UBN1, UBR1, UBR2, UBR3, UBR5, UBTF, UBXN1, UCHL5, UCP2, UFD1, UGP2, UHMK1, UPF2, UPF3A, UPP1, UQCR10, UQCR11, UQCRB, UQCRQ, USO1, USP1, USP10, USP11, USP15, USP24, USP25, USP28, USP3, USP33, USP34, USP36, USP47, USP53, USP8, USP9Y, UTRN, UTY, UVRAG, UXT, VAMP8, VASP, VAV3, VCL, VCP, VCPIP1, VEZF1, VIM, VOPP1, VPS13A, VPS13B, VPS13C, VPS26A, VPS28, VPS36, VPS37B, VPS41, VPS4B, VPS53, VPS8, VRK2, VTI1A, WAC, WAS, WASF2, WASHC2C, WASHC5, WDFY1, WDPCP, WDR1, WDR11, WDR26, WDR33, WDR37, WDR43, WDR48, WDR7, WDR70, WDR83OS, WHAMM, WIPF1, WNK1, WSB1, WWOX, WWP1, WWP2, XAF1, XBP1, XIAP, XPC, XPO1, XPO6, XPR1, XRCC5, XRN1, XRN2, YAF2, YARS1, YES1, YLPM1, YPEL3, YPEL5, YTHDC1, YTHDC2, YTHDF3, YWHAB, YWHAQ, YWHAZ, YY1, ZAP70, ZBP1, ZBTB1, ZBTB10, ZBTB16, ZBTB20, ZBTB25, ZBTB38, ZBTB44, ZBTB7A, ZC3H12B, ZC3H13, ZC3H15, ZC3H6, ZC3H7A, ZC3HAV1, ZDHHC20, ZDHHC21, ZEB1, ZEB2, ZFAND3, ZFAND5, ZFAND6, ZFC3H1, ZFP36, ZFP36L2, ZFP91, ZFX, ZFYVE28, ZHX2, ZMAT2, ZMYM2, ZMYM4, ZMYND11, ZNF106, ZNF148, ZNF276, ZNF331, ZNF410, ZNF506, ZNF518A, ZNF600, ZNF609, ZNF638, ZNF644, ZNF652, ZNF655, ZNF706, ZNF708, ZNF770, ZNF800, ZNF91, ZNF92, ZNFX1, ZNRF2, ZZEF1, ZZZ3

Column: 10194_2026_2502_MOESM2_ESM.xlsx-Supplementary_Table_5-Unnamed_6
Genes (1626): AATF, ABCD2, ABHD17A, ABI1, ABLIM1, ACAP2, ACP1, ACSL3, ACSL4, ACTB, ACTG1, ACTR2, ACTR3, ACYP2, ADAM10, ADD3, ADGRE5, ADK, ADSS2, AEBP2, AFF1, AFF4, AFG2A, AFTPH, AGPAT4, AGPS, AGTPBP1, AHNAK, AKAP11, AKAP13, AKAP9, AKNA, AKT3, ALDOA, ALKBH7, ANAPC11, ANAPC5, ANK3, ANKH, ANKIB1, ANKRD10, ANKRD11, ANKRD12, ANKRD36C, ANKRD44, ANO6, ANP32B, ANTXR2, ANXA1, ANXA11, ANXA2, ANXA5, ANXA6, ANXA7, AP2M1, AP3B1, AP3M2, AP3S1, APBA2, APBB1IP, APC, APEX1, APMAP, APOL6, APOO, APPL2, ARAP2, ARB2A, ARF1, ARF4, ARF6, ARGLU1, ARHGAP12, ARHGAP15, ARHGAP25, ARHGAP26, ARHGAP30, ARHGAP5, ARHGDIB, ARHGEF18, ARHGEF3, ARHGEF7, ARID1B, ARID4A, ARID4B, ARID5B, ARIH1, ARL15, ARL4A, ARL4C, ARL5A, ARL6IP1, ARL6IP5, ARPC1B, ARPC2, ARPC3, ARPC5, ARPC5L, ARRB2, ARRDC3, ASAP1, ASCC3, ASXL1, ASXL2, ATE1, ATF6, ATF7IP, ATG5, ATG7, ATM, ATOSA, ATP13A3, ATP1A1, ATP2B1, ATP2B4, ATP2C1, ATP5F1E, ATP5IF1, ATP5MC3, ATP5MF, ATP6V0E1, ATP6V1F, ATP8A1, ATR, ATRX, ATXN1, ATXN10, ATXN7L1, B2M, B4GALT1, BABAM2, BACH1, BACH2, BANF1, BAX, BAZ2B, BBLN, BBS9, BBX, BCAP31, BCAS3, BCL11B, BCL7C, BCLAF1, BDP1, BICDL1, BIN2, BIRC3, BIRC6, BLTP1, BOD1L1, BORCS5, BPTF, BRD2, BRD7, BRK1, BRWD1, BSG, BST2, BTF3, BTG2, BTN3A1, BTN3A2, BUB3, BZW1, C12orf75, C1QBP, C21orf91, CAAP1, CALCOCO2, CALM1, CALM2, CAMK1D, CAMK2D, CAMK4, CANX, CAP1, CAPN2, CAPN7, CAPNS1, CAPZB, CARD11, CARD16, CASK, CASP8, CASP8AP2, CBLB, CBLL1, CBX3, CBX5, CCDC141, CCDC186, CCDC66, CCDC69, CCDC7, CCDC85B, CCDC91, CCL4, CCL5, CCM2, CCND3, CCNH, CCR4, CCR7, CCSER2, CD164, CD2, CD226, CD247, CD27, CD28, CD3D, CD3E, CD3G, CD4, CD44, CD47, CD48, CD5, CD52, CD53, CD55, CD6, CD69, CD7, CD74, CD81, CD84, CD96, CDC123, CDC14A, CDC37, CDC42EP3, CDC42SE1, CDC42SE2, CDK13, CDK17, CDK5RAP2, CDKN1B, CDKN2D, CDV3, CDYL, CEMIP2, CENPC, CENPK, CEP120, CEP128, CEP192, CEP290, CEP350, CEP95, CERS6, CERT1, CFAP210, CFL1, CFLAR, CHCHD2, CHCHD3, CHD1, CHD2, CHD3, CHD4, CHD6, CHD7, CHD9, CHIC2, CHMP4B, CHST11, CLASP1, CLDND1, CLEC2B, CLEC2D, CLIC1, CLINT1, CLIP1, CLSTN1, CLTA, CLTC, CMC1, CMIP, CMSS1, CMTM7, CNN2, CNST, CNTRL, COG5, COMMD10, COP1, COPS9, COQ10B, CORO1A, CORO1B, COTL1, COX17, COX4I1, COX5A, COX5B, COX6A1, COX6B1, COX7C, COX8A, CPNE1, CREB1, CREBRF, CRIP1, CRYBG1, CSGALNACT1, CSGALNACT2, CSK, CSNK1G1, CSNK1G3, CST7, CSTB, CTDSP1, CTLA4, CTR9, CTSC, CTSS, CTSW, CUL3, CUX1, CXCR4, CYBA, CYCS, CYLD, CYRIB, CYTH1, CYTIP, DAD1, DAZAP2, DBF4, DBI, DCK, DCP2, DDHD1, DDX21, DDX24, DDX3X, DDX46, DECR1, DEK, DENND1B, DENND2D, DENND4A, DENND4C, DERL1, DGKA, DGKD, DGKH, DGKZ, DHRS7, DHX9, DIAPH1, DIAPH2, DIP2A, DLG1, DMXL1, DNAJA1, DNAJA2, DNAJB1, DNAJB14, DNAJC1, DNAJC10, DNAJC13, DOCK10, DOCK11, DOCK2, DOCK8, DOCK9, DOK2, DPYD, DR1, DRAP1, DSTN, DUSP1, DUSP10, DUSP16, DUSP2, DUT, DYM, DYNC1H1, DYNLL1, DYNLRB1, DYNLT1, E2F3, EAPP, ECPAS, EDEM3, EEF1A1, EEF1B2, EEF1D, EEF1G, EEF2, EEIG1, EFCAB14, EFHD2, EFR3A, EHD1, EID1, EIF2A, EIF2AK1, EIF2AK2, EIF2S3, EIF3A, EIF3E, EIF3F, EIF3H, EIF3L, EIF3M, EIF4B, EIF4G2, EIF4G3, ELF1, ELK3, ELOB, ELOVL5, ELP4, EMB, EMP3, ENO1, ENTPD4, EPB41, EPC1, EPS15, EPSTI1, ERBIN, ERLEC1, ERN1, ESYT2, ETS1, ETV6, EVI2A, EVL, EXOC4, EZR, FAAH2, FAF1, FAM117A, FAM117B, FAM120A, FAM13B, FAM162A, FARS2, FAS, FAU, FBL, FBXL17, FBXO11, FBXO32, FBXW7, FCHSD2, FCMR, FGFR1OP2, FHIP2A, FHIT, FIP1L1, FKBP11, FKBP5, FKBP8, FLNA, FLT3LG, FMN1, FNBP1, FNBP4, FOS, FOSB, FOXJ3, FOXN2, FOXN3, FOXO1, FOXP1, FOXP3, FRYL, FTH1, FTL, FTO, FUT8, FXYD5, FYB1, FYN, GABARAP, GABARAPL2, GADD45B, GALNT1, GAPDH, GAPVD1, GARS1, GATAD2B, GBP2, GBP4, GBP5, GDI2, GGNBP2, GIMAP4, GLCCI1, GLIPR1, GLRX, GLS, GMDS, GMFG, GNAI2, GNB2, GNG2, GNG5, GNLY, GNPTAB, GOLGA8B, GOLM2, GPHN, GPR155, GPR174, GPR183, GPR65, GPRIN3, GPSM3, GRAP2, GRB2, GRK5, GRK6, GSK3B, GSPT1, GSTK1, GSTP1, GTF2I, GTF3A, GUK1, GYPC, GZMA, GZMK, GZMM, H1-3, H1-4, H2AC17, H2AC20, H2AZ1, H2AZ2, H3-3A, H3-3B, HABP4, HCLS1, HCST, HEBP2, HECA, HELZ, HERC1, HERPUD1, HERPUD2, HIF1A, HINT1, HIPK1, HIPK2, HIVEP1, HIVEP2, HIVEP3, HLA-A, HLA-B, HLA-C, HLA-DPA1, HLA-DPB1, HLA-DRB1, HLA-E, HLA-F, HMGB2, HMGN2, HMGN3, HMGN4, HNRNPA1, HNRNPA2B1, HNRNPA3, HNRNPF, HNRNPK, HNRNPLL, HP1BP3, HSP90AA1, HSP90B1, HSPA8, HSPB1, HSPH1, IBTK, ICAM2, ICAM3, ICOS, ID2, IDI1, IDS, IER2, IFI16, IFITM2, IFNGR1, IFRD1, IFT57, IGF2R, IKZF1, IKZF2, IKZF3, IL10RA, IL16, IL2RA, IL2RG, IL32, IL6ST, IL7R, ILF3, INO80, INPP4A, INPP4B, INPP5D, INVS, IQGAP1, IQGAP2, IRAK4, IRF2, IRF2BP2, ISG20, ITCH, ITFG1, ITGA4, ITGA6, ITGAL, ITGB1, ITGB2, ITK, ITM2A, ITPKB, ITPR2, ITSN2, IVNS1ABP, JAK1, JAK2, JAZF1, JMJD1C, JMY, JUN, JUNB, KAT2B, KAT6A, KAT6B, KDM3A, KDM4C, KIAA0232, KIF20B, KIF2A, KIF5B, KLF12, KLF13, KLF2, KLF3, KLF6, KLF7, KLF9, KLHL2, KLHL5, KLRC4, KLRG1, KLRK1, KMT2E, KMT5B, KPNA3, KRAS, KRT10, KRTCAP2, KTN1, L3MBTL3, LAMTOR1, LARS1, LAT, LBH, LBR, LCK, LCLAT1, LCORL, LCP1, LCP2, LDHB, LDLRAD4, LDLRAP1, LEF1, LEPROTL1, LGALS1, LIMS1, LINS1, LITAF, LMAN2, LMBRD1, LNPEP, LPGAT1, LPIN2, LPP, LPXN, LRBA, LRRC8B, LRRC8C, LRRFIP1, LRRFIP2, LSP1, LTB, LY6E, LYAR, LYST, MACF1, MACO1, MAD1L1, MAL, MALT1, MAML2, MAN1A1, MAN1A2, MAN2A1, MANBA, MAP1LC3B, MAP2K2, MAP3K1, MAP3K4, MAP3K5, MAP4, MAP4K5, MAPK1, MAPK1IP1L, MAPK8, MAPKAP1, MAPKAPK2, MAPRE2, MARCHF7, MARF1, MAT2B, MBD2, MBD5, MBNL1, MBNL3, MCL1, MCM9, MCPH1, MCTP2, MDH2, ME2, MEAF6, MECP2, MED15, MEF2A, METTL15, METTL26, MFSD6, MGA, MGAT4A, MGAT5, MGMT, MIA2, MICU2, MIF, MINDY3, MIS18BP1, MLLT10, MLLT3, MOB1A, MORC3, MPHOSPH8, MPP7, MRPS6, MSI2, MSN, MT-ATP6, MT-ATP8, MT-CO1, MT-CO2, MT-CO3, MT-CYB, MT-ND1, MT-ND2, MT-ND3, MT-ND4, MT-ND4L, MT-ND5, MT-ND6, MT2A, MTERF4, MTPN, MXI1, MYBL1, MYC, MYH9, MYL12A, MYL12B, MYL6, MYO1F, MYO5A, MYO9A, MZT2B, N4BP2, NAA16, NAA50, NABP1, NACA, NAMPT, NAP1L1, NAP1L4, NBN, NBPF15, NCALD, NCK2, NCOA1, NCOA2, NCOA3, NCOA4, NCOA7, NCOR1, NDEL1, NDFIP1, NDUFA1, NDUFA3, NDUFB10, NDUFB2, NDUFB7, NDUFB8, NDUFS5, NECAP2, NEDD8, NEDD9, NEK1, NEK7, NELL2, NF1, NFAT5, NFATC2, NFATC3, NFKB1, NFKBIA, NFKBIZ, NGLY1, NHERF1, NIBAN1, NIN, NIPBL, NKG7, NLRC3, NLRC5, NME2, NOP53, NOSIP, NPAT, NPM1, NPTN, NR3C2, NR4A2, NRBP1, NRDC, NSA2, NSD3, NSF, NSMAF, NSMCE2, NT5C2, NUCB2, NUCLEOLIN, NUDT21, OAZ1, OCIAD2, ODC1, ODF2L, OGA, OGDH, OGT, OOEP, OPTN, ORAI1, ORMDL3, OSBPL3, OSBPL8, OST4, OSTF1, OSTM1, OTULIN, OXA1L, OXNAD1, P2RY10, P4HB, PABPC1, PABPC4, PACS1, PAK2, PALM2AKAP2, PAM, PAPOLA, PARK7, PARP1, PARP14, PARP15, PARP4, PARP8, PATJ, PAXX, PBX3, PBXIP1, PCBP1, PCBP2, PCGF5, PCNX1, PCNX2, PDAP1, PDCD10, PDCD4, PDE4B, PDE4D, PDE7A, PDE8A, PDIA3, PDIA6, PDK1, PDSS2, PDZD8, PECAM1, PELI1, PFDN5, PFN1, PGAM1, PHACTR2, PHF1, PHF20, PHF20L1, PHF3, PHIP, PHKB, PHTF2, PICALM, PIK3CA, PIK3CD, PIK3IP1, PIK3R1, PIK3R5, PIKFYVE, PIM2, PIP4K2A, PITPNC1, PKIA, PKM, PLAAT4, PLAC8, PLCB1, PLCL1, PLCL2, PLEK, PLEKHA7, PLP2, PMAIP1, PMPCB, PNRC1, POLD4, POLR2A, POLR2L, POLR3GL, PPA1, PPDPF, PPIA, PPIB, PPIP5K2, PPM1G, PPP1CA, PPP1CB, PPP1R10, PPP1R12A, PPP1R15A, PPP1R16B, PPP1R18, PPP1R2, PPP2CA, PPP2R2D, PPP2R5A, PPP2R5C, PPP3CA, PPP3CB, PPP3CC, PPP4C, PPP4R2, PPP4R3A, PPP6R2, PRDM1, PRDM2, PRDX5, PRELID1, PREPL, PREX1, PRKACB, PRKAR1A, PRKCA, PRKCB, PRKCH, PRKCQ, PRKDC, PRKN, PRKX, PRMT2, PRP4K, PRR13, PRRC2B, PSAP, PSIP1, PSMA7, PSMB10, PSMB3, PSMB8, PSMB9, PSME1, PSME2, PSME4, PSMG2, PTBP3, PTGER4, PTGES3, PTK2B, PTMA, PTP4A2, PTPN22, PTPN4, PTPRA, PTPRC, PTPRCAP, PTPRJ, PUM1, PYHIN1, PYROXD1, QTMAN, R3HCC1L, R3HDM1, R3HDM4, RAB10, RAB11FIP1, RAB1B, RAB22A, RAB27A, RAB29, RAB2A, RAB3GAP1, RAB6A, RAB8A, RAB8B, RABAC1, RABEP1, RABGAP1L, RABGEF1, RABL6, RAC1, RAC2, RACK1, RAD21, RAD23B, RAD51B, RALBP1, RALY, RAN, RANBP9, RAP1A, RAP1B, RAP1GDS1, RAPGEF1, RAPGEF2, RARS2, RASA1, RASA2, RASA3, RASGEF1B, RASGRF2, RASGRP1, RASSF3, RB1, RBBP7, RBL2, RBM38, RBM6, RBMS1, RBX1, RC3H1, RC3H2, RCAN3, RCSD1, RECQL, REEP5, REL, RELCH, RERE, RESF1, REST, RETREG1, REV3L, RFTN1, RFX3, RFX7, RGS1, RGS10, RHBDD2, RHOG, RHOH, RIF1, RIOK3, RIPOR2, RMND5A, RNASEH2B, RNASET2, RNF111, RNF115, RNF125, RNF13, RNF138, RNF149, RNF166, RNF169, RNF19A, RNF213, RNF216, RNGTT, ROCK1, RORA, RPL10, RPL10A, RPL11, RPL12, RPL13, RPL13A, RPL14, RPL15, RPL17, RPL18, RPL18A, RPL19, RPL21, RPL22, RPL23, RPL23A, RPL24, RPL26, RPL27, RPL27A, RPL28, RPL29, RPL3, RPL30, RPL31, RPL32, RPL34, RPL35, RPL35A, RPL36, RPL36A, RPL37, RPL37A, RPL38, RPL39, RPL4, RPL41, RPL5, RPL6, RPL7, RPL7A, RPL8, RPL9, RPLP0, RPLP1, RPLP2, RPRD2, RPS10-NUDT3, RPS11, RPS12, RPS13, RPS14, RPS15, RPS15A, RPS16, RPS17, RPS18, RPS19, RPS2, RPS20, RPS21, RPS23, RPS24, RPS25, RPS26, RPS27, RPS27A, RPS27L, RPS28, RPS29, RPS3, RPS3A, RPS4X, RPS5, RPS6, RPS6KA3, RPS6KA5, RPS6KB1, RPS7, RPS8, RPS9, RPSA, RPTOR, RRAS2, RSBN1, RSBN1L, RSL1D1, RSRP1, RSU1, RTN3, RTN4, RUNX2, RUNX3, RYK, S100A10, S100A4, S100A6, S1PR1, S1PR4, SACM1L, SAMD3, SAMD9, SAMHD1, SAMSN1, SAP18, SARAF, SAT1, SATB1, SBF2, SBNO1, SCAND1, SCAPER, SCFD1, SCFD2, SCLT1, SCML4, SCP2, SDAD1, SEC11A, SEC62, SEL1L3, SELENOF, SELL, SELPLG, SEM1, SEPTIN6, SEPTIN7, SERF2, SERINC1, SERINC3, SERINC5, SERP1, SERPINB9, SESN3, SET, SETD7, SETDB2, SETX, SF1, SF3B1, SFMBT1, SFMBT2, SFPQ, SFXN1, SGMS1, SGTB, SH2D1A, SH3BGRL, SH3BGRL3, SH3GLB1, SH3KBP1, SH3YL1, SHISA5, SIK3, SINHCAF, SIPA1L1, SIRAL2, SKAP1, SLA, SLAIN2, SLAMF6, SLC12A6, SLC16A7, SLC20A1, SLC25A46, SLC2A3, SLC38A1, SLC38A2, SLC39A10, SLC4A7, SLC7A6, SLC9A9, SLCO3A1, SLFN12L, SLFN5, SLK, SLMAP, SLTM, SLU7, SMAP2, SMARCA2, SMARCA5, SMARCC1, SMC4, SMC5, SMCHD1, SMDT1, SMG6, SMYD3, SNRK, SNRPA1, SNRPD3, SNX14, SNX3, SNX9, SOD1, SORL1, SOS2, SP100, SP110, SP140L, SP4, SPCS3, SPECC1L, SPEN, SPG11, SPIDR, SPN, SPPL2A, SPTAN1, SPTBN1, SRGN, SRP14, SRPK2, SRSF10, SRSF11, SRSF5, SSBP2, SSBP4, SSH2, SSR4, ST13, ST3GAL1, ST6GAL1, ST8SIA4, STAG1, STAM, STAMBPL1, STAT3, STAT4, STAT5B, STAU2, STIM1, STIM2, STK10, STK17A, STK26, STK38, STK39, STK4, STMP1, STOM, STRN, STT3B, STUB1, STX8, STXBP5, STYX, SUMF1, SUMO1, SUMO2, SUN2, SUPT3H, SVIL, SVIP, SYNE1, SYNE2, SYNRG, SYTL2, SYTL3, TAB2, TACC1, TAF1D, TAF7, TAFA2, TAGAP, TAGLN2, TANK, TAOK1, TAOK3, TAP1, TAPBP, TASOR, TAX1BP1, TBC1D1, TBC1D10C, TBC1D15, TBC1D22A, TBC1D4, TBC1D5, TBCB, TBCK, TBL1X, TC2N, TCEA1, TCERG1, TCF12, TCF7, TCP11L2, TDRD3, TECR, TENT5C, TERF2IP, TES, TESPA1, TET2, TFDP2, TGFB1, TGFBR2, TGFBR3, THADA, THAP12, THEM4, THEMIS, TIAM1, TIGIT, TIPARP, TLE5, TLK1, TLN1, TM9SF2, TMBIM4, TMBIM6, TMC8, TMEM123, TMEM131L, TMEM135, TMEM181, TMEM230, TMEM243, TMEM41B, TMEM50A, TMEM59, TMEM65, TMOD3, TMPO, TMSB10, TMSB4X, TMX4, TNFAIP3, TNFAIP8, TNFRSF18, TNFRSF1B, TNFSF8, TNIK, TNRC6A, TNRC6B, TNRC6C, TOMM20, TOMM7, TOPBP1, TOX, TP53BP2, TPI1, TPK1, TPM3, TPM4, TPR, TPT1, TRABD2A, TRAF1, TRAF3, TRAF3IP3, TRAF5, TRAK2, TRANK1, TRAPPC1, TRAPPC10, TRAPPC9, TRAT1, TRERF1, TRIM14, TRIM22, TRMT112, TRPC4AP, TRPS1, TSC22D4, TSHZ2, TSPAN14, TSPAN5, TSPO, TTC1, TTC3, TTC39C, TTN, TUBA4A, TULP4, TUT4, TUT7, TXK, TXN, TXNDC11, U2SURP, UBA52, UBAC2, UBB, UBC, UBE2D2, UBE2E1, UBE2E3, UBE2K, UBE2L3, UBE2L6, UBE2N, UBE2V1, UBL3, UBL5, UBR2, UBTF, UCP2, UGP2, UHMK1, UHRF2, UIMC1, ULK4, UPF3A, UQCR10, UQCR11, UQCRB, UQCRQ, USO1, USP1, USP10, USP11, USP12, USP15, USP24, USP25, USP3, USP34, USP36, USP47, USP48, UST, UTRN, UTY, UVRAG, UXS1, UXT, VAMP8, VAV3, VCL, VCP, VCPIP1, VMP1, VOPP1, VPS13A, VPS13B, VPS13C, VPS13D, VPS26A, VPS36, VPS37B, VPS41, VPS50, VPS54, VTI1A, VWA8, WAC, WAPL, WARS2, WAS, WASF2, WASHC2C, WASHC4, WDFY2, WDPCP, WDR7, WDR70, WDR83OS, WHAMM, WIPF1, WNK1, WSB1, WWOX, WWP1, XAF1, XBP1, XPO1, XPO6, XPR1, XRN1, YBX1, YBX3, YES1, YPEL2, YPEL3, YPEL5, YWHAB, YWHAQ, YWHAZ, ZBTB1, ZBTB10, ZBTB20, ZBTB25, ZBTB38, ZBTB44, ZBTB7A, ZC3H12B, ZC3H12D, ZC3H13, ZC3H6, ZC3H7A, ZC3HAV1, ZCCHC7, ZDHHC2, ZEB1, ZEB2, ZFAND3, ZFC3H1, ZFP36, ZFP36L2, ZHX2, ZMYND11, ZNF101, ZNF217, ZNF292, ZNF331, ZNF506, ZNF609, ZNF831, ZNF91, ZNF92, ZNRF2, ZSWIM6, ZYX
